Source: Rummagene, which extracts columns of genes from supplementary tables. Genes are given as human symbols even where the study used another organism, and not in the table's order.

Genes (5): MOCS3, UBA6, ATG7, UBA7, UBA5
Column: 41573_2011_Article_BFnrd3321.nxml--E1
Caption: catalysed by structurally and functionally related enzyme cascades, UBLs participate in biologically distinct pathways (**Table 1**)  E1 activating enzymes, their cognate UBLs and biological roles*UbiquitinNEDD8SUMO1/2/3ISG15FAT10URM1UFM1ATG12LC3

Genes (7): URM1, UFM1, ISG15, MAP1LC3A, ATG12, NEDD8, UBD
Column: 41573_2011_Article_BFnrd3321.nxml--UBLs

Paper: PMC7097807
